Paper: PMC8806873
Source: Rummagene, which extracts columns of genes from supplementary tables. Genes are given as human symbols even where the study used another organism, and not in the table's order.

Column: KBIE_12_1974328.nxml--Gene
Caption: were related to the prognosis of OCSCC in univariate Cox regression and K-M test (**Table 2**)  RBPs associated with the prognosis of OCSCC in univariate Cox regression analysisANLNENO1ERMP1PGK1KPNA3GPD2P4HA1EGLN3PLOD2RACGAP1RNASE2RNASE3CSRP2ARL4DULK1ZC3H12DRPS28
Genes (7): ZC3H12D, ERMP1, CSRP2, RNASE3, ARL4D, ULK1, RPS28

Column: KBIE_12_1974328.nxml--RBPs
Genes (17): RPS28, ARL4D, KPNA3, P4HA1, ANLN, EGLN3, PGK1, RNASE2, ULK1, GPD2, ENO1, ERMP1, RACGAP1, CSRP2, RNASE3, PLOD2, ZC3H12D
